Source: Rummagene, which extracts columns of genes from supplementary tables. Genes are given as human symbols even where the study used another organism, and not in the table's order.

Genes (5): BRAF EGFR RET MET ALK
Column: fmed-06-00233.nxml--Oncogenic_drivers

Paper: PMC6828737
